Paper: PMC2925224
Gene lists read by software from the paper's tables and supplementary files (Rummagene). Names were converted to human gene symbols, whatever the organism studied; row order is not kept.

Column: v1.xml-Table_1-Gene_region
Genes (5): AUTS2, NRXN1, NLGN3, SHANK3, CNTN4
